Gene lists read by software from the paper's tables and supplementary files (Rummagene). Names were converted to human gene symbols, whatever the organism studied; row order is not kept.

Genes (10): C6, C12orf57, PLAC8, C7, C9, C3, C2, C5, C4A, SUPT20H
Column: v1.xml-Table_1-Code

Paper: PMC13665368
